Paper: PMC6568308
Gene lists read by software from the paper's tables and supplementary files (Rummagene). Names were converted to human gene symbols, whatever the organism studied; row order is not kept.

Column: fphar-10-00622.nxml--Receptors
Genes (6): CCR1 CCR2 CX3CR1 CXCR1 CXCR3 CXCR4
